Source: Rummagene, which extracts columns of genes from supplementary tables. Genes are given as human symbols even where the study used another organism, and not in the table's order.

Genes (9): C3, C5, DUSP6, FGA, FGB, FGG, PDZK1IP1, SELENBP1, TXNIP
Column: mmr-10-03-1205.pdf-1-Gene_name

Paper: PMC4121420
